Paper: PMC7046734
Source: Rummagene, which extracts columns of genes from supplementary tables. Genes are given as human symbols even where the study used another organism, and not in the table's order.

Column: 41467_2020_14931_MOESM6_ESM.xlsx-S_fig_4d-Unnamed_0
Genes (7): INPP5A, INPP5B, INPP5D, INPP5E, INPP5F, INPP5J, INPP5K

Column: 41467_2020_14931_MOESM4_ESM.xlsx-CB-specific_down-regulated-Gene_Symbol
Caption: The above results suggest that the most prominent neuronal degeneration in SCA**1**  Supplementary Data 1
Genes (116): ACP6, ADAMTS10, AIFM3, ALDOC, ALKBH6, ANO8, ARHGAP20, ARHGEF39, ASB11, ATL2, BCAR1, BMP1, CAMK1D, CCDC63, CCNDBP1, CDC20, CEP76, CGNL1, CLEC16A, CLSTN2, CNNM4, CNPY1, CREG1, CRTC3, CSTF3, DGKH, DHRS11, DIPK1B, DNASE2, DUS3L, EPOR, ERP29, FAM107B, FAM135B, FAR2, FHIP2B, FRMPD3, FSTL4, GARNL3, GCHFR, GMPPA, GNG13, GRB7, GRID2IP, GRM4, HMCN1, HSD3B7, IGFBP5, IL20RB, INPP5A, KCNQ2, LUC7L2, METTL25B, MPRIP, MTHFSD, MUS81, MYBPC3, MYO15A, NAB2, NCOR1, NEB, NFAT5, NMT2, NMUR1, NR1I4, NSG1, PCBP4, PCP2, PLCB3, PLEKHO1, PLSCR3, PLVAP, PLXND1, PPP1R16B, PRMT8, PURA, RABGAP1L, RASAL1, REEP2, RGL3, RGS5, RIN1, RMDN3, RPRML, SARS2, SEPTIN11, SHANK2, SLC16A11, SLC25A29, SLC6A6, SPACA6, SRL, STAP2, STK10, STK17B, STRN3, SVIL, SYBU, SYNE2, SYNE4, SYT7, TARBP2, TELO2, TPRA1, TRABD2B, TRIM9, TSHR, TSPAN18, TSPAN9, TTLL3, TYMS, UNC13D, VWA8, YWHAH, ZFHX2, ZNF414

Column: 41467_2020_14931_MOESM4_ESM.xlsx-CB-specific_up-regulated-Gene_Symbol
Caption: The above results suggest that the most prominent neuronal degeneration in SCA**1**  Supplementary Data 1
Genes (96): AIF1, AKR1A1, ALCAM, APLP1, APMAP, ARHGDIG, ARMCX3, ARSB, ATP13A4, C1QA, C1QB, C1QC, C4B, CBLN2, CBR3, CBX4, CCT8, CD53, CD68, CD86, CLDN10, CLEC5A, CMPK2, CRTAC1, CSF1R, CSF3R, CST3, CTXN1, CX3CR1, CXCL14, CYBA, DGAT2, DOK7, EIF2AK3, ENTREP1, EPHA7, FCER1G, GPR137C, GPSM2, H2AZ1, HDDC2, HEXB, HK3, IQGAP2, IRAG2, IRF8, ITGAM, ITGB2, KCNK2, LAIR1, LAPTM5, LPCAT2, LRRC4C, LY6S, LY86, LY9, MARCHF1, MET, MGAT5B, MYLIP, NECAB1, PAK6, PARP10, PCDH17, PCDH7, PCYT1B, PDLIM1, PIK3CD, PLEK, PRPS1, PSMB8, PTPN6, RGS17, ROBO1, S100A5, SDK1, SELPLG, SFRP4, SLC52A3, SLFN5, STK32C, SUMF1, TACR3, TAP2, TIMP2, TLR7, TMEM119, TMEM132B, TMSB4X, TREM2, TYROBP, UCHL1, UNC93B1, UTRN, ZBP1, ZC3HAV1

Column: 41467_2020_14931_MOESM4_ESM.xlsx-STR-specific_down-regulated-Gene_Symbol
Caption: The above results suggest that the most prominent neuronal degeneration in SCA**1**  Supplementary Data 1
Genes (81): ABCC6, ACLY, ACY1, ADD1, AKT2, ANKRD35, AREL1, ARPP21, ATP2B1, ATRNL1, CACNA2D3, CACNB3, CAMK2B, CASD1, CDK17, CELF1, CNR1, CNST, DDIT4L, DHRS3, DLGAP3, DOCK4, DUSP18, ENPP5, EPYC, FBXL16, FPGT, GABRA6, GASK1B, GPR155, GPR83, GSK3B, IL17RC, IVNS1ABP, JSRP1, KCNAB1, KDM4B, LARP7, LPCAT4, LZTS3, MLLT10, MTPN, NCKAP1, NETO2, NFX1, NTRK3, PDE10A, PHEX, PITPNM2, PLCB1, PRADC1, PRKCB, PRKCI, PTCD1, PTPN7, RBP4, RHOBTB2, RPS6KA4, RPS6KA5, RYR1, SEC14L1, SFXN1, SIPA1L3, SLC25A23, SLMAP, SMG5, SPNS1, ST3GAL2, ST8SIA3, STRN, TBC1D4, TBC1D8, THSD7A, TMOD1, TOMM70, TPST1, UBQLN4, USF1, WNT8B, XXYLT1, ZFYVE28

Column: 41467_2020_14931_MOESM4_ESM.xlsx-STR-specific_up-regulated-Gene_Symbol
Caption: The above results suggest that the most prominent neuronal degeneration in SCA**1**  Supplementary Data 1
Genes (32): ABHD14A, ACY3, ADAT2, BDH2, CPOX, DTX3L, GEMIN7, HM13, LAMA2, NELFB, NFKBIE, NUAK2, OSBPL5, PARP14, PROB1, PROX1, PSME1, RNF213, SASH1, SCCPDH, SFMBT2, SLC26A11, SOAT1, SP110, SRPRB, STRIP1, TAPBP, TMEM128, TMEM160, TMEM242, TNFRSF13C, UROS

Column: 41467_2020_14931_MOESM4_ESM.xlsx-PFC-specific_down-regulated-Gene_Symbol
Caption: The above results suggest that the most prominent neuronal degeneration in SCA**1**  Supplementary Data 1
Genes (9): ACKR4, ADAMTS19, BACE2, EOMES, FRMD7, GPR153, RASA4, TAGAP, TH

Column: 41467_2020_14931_MOESM4_ESM.xlsx-28_common_up-regulated-Gene_Symbol
Caption: The above results suggest that the most prominent neuronal degeneration in SCA**1**  Supplementary Data 1
Genes (19): GBP3, IFI27, IFI44, IFIT1, IFIT3, IRF7, IRF9, ISG15, LGALS3BP, OAS2, PARP9, POLR2A, RIGI, RTP4, SP100, STAT1, TMA7, TRIM25, USP18
